Paper: PMC11446855
Gene lists read by software from the paper's tables and supplementary files (Rummagene). Names were converted to human gene symbols, whatever the organism studied; row order is not kept.

Column: fgene-15-1455502.nxml-TABLE_1-Molecular_marker
Genes (10): ALK BRAF EGFR ERBB2 KRAS MET NRAS PIK3CA RET ROS1
